Paper: PMC8316638
Gene lists read by software from the paper's tables and supplementary files (Rummagene). Names were converted to human gene symbols, whatever the organism studied; row order is not kept.

Column: Table1.XLSX-Upregulation-Unnamed_13
Caption: Click here for additional data file
Genes (51): APBB1IP, ITGAX, PRKCB, BANP, MED12L, SND1, PFKFB4, ATP8B4, REPS2, EIF4A1, PGS1, MCU, NBPF10, PDE3B, CSF2RA, RHOT1, CSE1L, SUZ12, PTPRJ, AFF2, NETO2, GLT1D1, RNF38, ATF2, YWHAZ, ABCA13, TASOR, PPHLN1, FLI1, LYN, CCSER1, FBXL17, AGFG1, SATB1, EPB41, ATP23, CRCP, XPO6, IRAK3, KLHL2, NEIL3, RXRA, PTPN22, DCP2, ANKRD17, CRLF3, APAF1, ZNF451, AGAP6, ZC3H7B, ASH2L

Column: Table1.XLSX-Downregulation-Unnamed_13
Caption: Click here for additional data file
Genes (47): CHCHD10, CACNA1C, MFN2, TADA2A, TRIM62, DOCK1, PRDM5, DENND5A, RPS6KC1, ZNF646, BORCS8-MEF2B, NDUFS8, KIAA0319, AGAP1, CD74, IRAK1BP1, ABCC1, ARPIN, METTL9, C1orf198, FAM120B, STAM, EPB41L2, LYL1, PCNT, ZBTB49, PTPRG, PDE8A, ZXDC, MAP4, USP1, SYNDIG1, ZNF778, NFXL1, CRIM1, PREX2, WSB1, EEFSEC, NRBP2, ARL6IP4, MDGA1, INCENP, SNTG2, SMURF1, PALLD, DST, INTS2

Column: Table3.XLSX-Sheet1-Gene
Caption: Click here for additional data file
Genes (523): CLDND1, SLC35E1, ZBTB8A, LRAT, IDE, SIX4, SETD5, SLC25A44, KLF3, SUPT16H, NEK7, NFIA, ZNF431, SESN3, KLF6, LYSMD3, RAP1A, SLC38A1, SZT2, TANGO2, RWDD1, PAFAH1B2, ZBTB44, SNX22, NF2, LIMCH1, DCAF7, ANKRD44, TASOR, WDR77, ZNF786, PALM2AKAP2, MGLL, TET3, BOLA3, MAP3K2, MYO10, SLC41A2, CD86, CTNND1, USP32, SLC7A5, PSMD9, COQ10B, YY1, B3GNT2, HRK, PCDHB11, OLFML2A, TMEM41B, CBX2, TMC5, RIMS4, POFUT3, CA5B, TCEANC2, LILRB2, PYGB, EIF4EBP2, OLA1, LCOR, CPA4, XPNPEP3, TENT5D, LRIG2, RIMOC1, SLC5A12, RAB5B, APAF1, ZNF449, SLC30A4, TOMM7, ZNF185, S1PR3, RASAL2, TBC1D24, NONO, RBFOX2, CORO2A, GGCX, SLC30A10, ZBTB18, SERBP1, KHSRP, SLC37A3, MC2R, PCDHA6, CMPK1, ZNF267, IRF2BPL, SVOP, CLIP1, ID4, NHERF2, ORAI2, SLC35B1, MDM2, TIAM1, PTPN2, MSANTD4, DNAL1, PITPNM3, FBXL16, NODAL, ARK2N, PAK2, G2E3, BBX, UBL4A, PMEPA1, ZNF76, ZNF557, EIF4A2, ALOX15, SPRYD4, LZIC, GREB1, RGS2, VCAN, GPATCH11, TMEM167A, PIK3C2B, SMCHD1, KCNJ13, MAPK1, PKNOX1, DR1, TOM1, CD300E, CLCC1, LRRC41, JAG1, KLF2, TMTC1, ERBB3, SAPCD2, ZKSCAN5, C19orf47, IPO7, RIMKLB, GABRB2, ZNF554, ZNF24, TMEM131L, FOS, EGF, QNG1, ARPP19, CSMD1, EDC3, CREBBP, KIAA1671, BTG1, INSIG1, SMNDC1, PTPRD, FUS, NET1, SDE2, TMOD3, RAB3D, HSD3B7, SS18, GALR1, PGCKA1, EEIG2, CCNT2, DUSP2, TAF11, MIB1, LRIG3, URM1, CYLD, UNK, TNS1, SETBP1, CLIC5, TNFRSF10D, PPP1R16B, PFAS, ABCD2, BNIP2, ZNF850, UTP18, PPP1R37, GRAMD1B, RAB8A, APPL1, PCSK2, TMEM151B, EPM2AIP1, MIPOL1, DCTN4, ZNF578, KDELR2, MCAM, NLN, RBM20, YAF2, COG6, FAM199X, SAR1A, ADAMTS15, UBR3, TRMT5, BEND4, ARK2C, TAOK3, PLCXD2, PRDM10, PHF12, CHD9, TSPAN2, YWHAZ, RAP2A, ID2, KCNK6, QPCTL, ARID2, TET2, ZNF791, PCDH17, MAGEL2, INMT, SFXN1, RANGAP1, MTFMT, SH3KBP1, SREK1IP1, PARD3B, GRIK3, BLOC1S5, VAMP8, TFDP1, RRM2, RFX3, SMG7, ARFGEF2, ANKRD28, PDS5A, DLGAP2, TNRC6B, PDE1B, CBX6, JCAD, LMNB1, GIGYF1, EPB41, ADAMTS8, LRRC4, KCTD10, RREB1, LIX1L, A1CF, PTP4A1, LRCH1, ACTR2, FBXL3, SENP1, EMX2, ZNF99, RBPJ, C5orf24, MED14, ERH, ZNF12, UBE2K, ZC3HAV1L, ARF1, MMAB, ELOVL5, PLXDC2, SEMA7A, RNF128, HYCC2, ELAVL3, WIPI2, PDIK1L, STON2, RCOR1, AASDH, ITPRIPL2, OLIG3, EIF5A2, TNRC6C, ANP32E, ASCL1, SPOP, BCL9L, KLHL28, NOL9, TXLNG, SMG1, ZFP36L1, TRIOBP, GABRA1, ZNF490, CSF1R, TFAP2B, SGTB, NUFIP2, NRIP3, SERPINH1, KLHL24, H3-3B, ABI2, UQCRB, STAT5A, PIGM, ZFYVE27, BTG2, CNBP, TMED10, SNRK, BRWD3, SLC6A17, SRXN1, GNB1, HMGN2, FCHO2, PLEKHO1, MIER1, HOOK1, EFCAB14, POLR3E, CD209, ACVRL1, CD164, TMCO1, ARPC5, FREM2, RCC2, ZNF711, PTGES3L, GLCE, IFRD1, PLA2G7, SHE, NR3C1, PEAR1, SLC25A24, PTEN, RAPGEF6, MAX, ZNF234, LIN7C, MAPK6, EMC1, CDCP1, RAB1A, DEPTOR, SCOC, PLEKHA6, GGA2, ZC3H6, FRY, CRIPT, NUDT21, UFL1, RNF11, CIAO1, ATOSB, ENPP4, NAV2, PAGR1, BRPF1, LRRTM4, ZNF280B, FRAT2, UBE2H, HAS2, PPP2CA, DDIT4, PPIL1, NEUROD1, TPD52L2, FEM1C, PM20D2, SRSF2, CCDC83, ERCC1, DGKH, NRN1, DOK2, MOB3A, SMUG1, AGPAT1, COX18, IL5RA, SLC7A14, YOD1, DYRK1A, SCML2, SLC1A1, ZNF708, KIAA1191, FRMD3, CCDC25, DFFA, LSAMP, LDHAL6A, GOLPH3L, SHOX2, PLCL1, UFM1, LGSN, EPHB3, TMEM33, ZDHHC22, ZDHHC9, ZNF138, MRPS27, TNFAIP3, NR4A3, ZCCHC24, ACVR1, DCK, PAPLN, MBNL1, EIPR1, CYP1A1, KCNT2, FAM8A1, SP1, EFR3B, TENT5A, KCNMB4, SLC25A45, BCOR, CFAP97D1, NADSYN1, STRIP2, ZBTB12, WDR26, ANAPC16, SNX27, GLG1, POMC, CMKLR1, TBPL1, SSB, ZNF281, GAPVD1, WSCD2, PROM1, SSH2, NGDN, ZNF608, TRIM66, KARS1, NEURL1B, CCDC9B, UGCG, PRKAG1, S1PR2, COX15, REPS2, CBX5, DCAF8, GNAL, AGMAT, C9orf78, PPP6R1, DYNLL2, MEAF6, SPPL3, MTFR1L, MORC3, HIVEP3, BAMBI, TGFBR3, PTPRN2, MLLT1, ARL15, TJAP1, ELK4, PATZ1, BRCC3, FOXK2, CLOCK, ANKFY1, VSIG10, DYNC2LI1, RNF8, SOWAHC, ATCAY, HSPA13, COL4A1, RDH11, SLC24A4, DLX3, MB21D2, ARID5B, TCEA1, NECAP1, OSBPL8, C11orf24, RBM3, MYLIP, APOLD1, VASH1, CMTM4, SLC16A1, ZFAND5, TBL1XR1, USP14, TAB2, TMX1, WWC2, EGFLAM, SLC12A7, LRRC1, CLN8, FGF1, ORC4, PDCD10, ARSB, ESR1, PLSCR1, PDGFA, WBP11, MTHFD2, TMEM245
